Source: Rummagene, which extracts columns of genes from supplementary tables. Genes are given as human symbols even where the study used another organism, and not in the table's order.

Genes (15): CXCL10, FOXP3, H3-3A, IFNG, IL10, IL12A, IL15, IL17A, IL18, IL2, IL27, IL4, TBX21, TGFB1, TNF
Column: Table_1.xlsx-Sheet1-Supplementary_Table_1_List_of_primers_used_in_this_study

Paper: PMC10810994
